Source: Rummagene, which extracts columns of genes from supplementary tables. Genes are given as human symbols even where the study used another organism, and not in the table's order.

Genes (15): AKT3, ASF1B, CDC6, CDKN1A, HDAC9, HSPA5, MCM3, MCM7, PCNA, PLK2, TUBA1A, TUBA1B, TUBB, TUBB4B, VCP
Column: tacs-21-1287774.nxml--Symbol
Caption: with high topology scores that were calculated by three centrality methods were shown in **Table 2**  The top 15 nodes with high topology scores that were calculated by three centrality methodsPCNAHSPA5AKT3TUBBTUBB4BVCPTUBA1BCDKN1AFUSTUBA1AHDAC9HSPA6SMARCA4ASF1BTBPL2

Genes (15): AKT3, CDKN1A, CRHR1, FUS, HDAC9, HSPA5, IGF2, KCNMA1, NPY, PCNA, PCSK1, SYT1, TUBB, TUBB4B, VCP
Column: tacs-21-1287774.nxml--Symbol_1

Genes (15): AKT3, ASF1B, CDKN1A, FUS, HDAC9, HSPA5, HSPA6, PCNA, SMARCA4, TBPL2, TUBA1A, TUBA1B, TUBB, TUBB4B, VCP
Column: tacs-21-1287774.nxml--Symbol_2

Paper: PMC6138311
